Gene lists read by software from the paper's tables and supplementary files (Rummagene). Names were converted to human gene symbols, whatever the organism studied; row order is not kept.

Genes (42): AR, CAT, CYP11A1, CYP17A1, CYP19A1, CYP1A1, CYP1A2, CYP1B1, CYP2C19, CYP2E1, CYP3A4, EPHX1, ESR1, ESR2, GPX1, GSTA5, GSTM1, GSTM4, GSTP1, GSTT1, HSD17B1, HSD17B3, MUTYH, NFKB1, NOS2, NQO1, OGG1, PCNA, PGR, PTGS2, SHBG, SLC7A11, SRD5A1, SRD5A2, STAR, SULT1A1, SULT1E1, TSPO, TXN, UGT2B17, XPC, XRCC1
Column: 10654_2017_244_MOESM1_ESM.docx-0-Gene
Caption: Supplementary material 1 (DOCX 435 kb)

Genes (35): AR, CAT, CYP11A1, CYP17A1, CYP19A1, CYP1A1, CYP1A2, CYP1B1, CYP2C19, CYP3A4, ESR1, ESR2, GPX1, HSD17B1, HSD17B3, MUTYH, NFKB1, NOS2, NQO1, OGG1, PCNA, PGR, PTGS2, SHBG, SLC7A11, SRD5A1, SRD5A2, STAR, SULT1A1, SULT1E1, TSPO, TXN, UGT2B17, XPC, XRCC1
Column: 10654_2017_244_MOESM1_ESM.docx-0-Reason_for_non_selection_apart_from_association_with_cancer
Caption: Supplementary material 1 (DOCX 435 kb)

Genes (36): AKR1C1, AKR1C2, CAT, COMT, CYP11A1, CYP17A1, CYP19A1, CYP1A1, CYP1A2, CYP1B1, CYP2E1, EPHX1, ESR1, ESR2, GPX1, GSTA5, GSTP1, HSD17B3, MUTYH, NFKB1, NOS2, NQO1, OGG1, PGR, PTGS2, RRM2, SHBG, SLC7A11, SOD1, SOD2, SRD5A1, SULT1A1, SULT1E1, TXN, XPC, XRCC1
Column: 10654_2017_244_MOESM1_ESM.docx-1-Supplemental_Table_2_Description_of_SNPs_and_their_genotype_frequencies_in_the_subcohort_participants_with_sample_call_rate_95_only_1
Caption: Supplementary material 1 (DOCX 435 kb)

Paper: PMC5506210
